Paper: PMC11742660
Source: Rummagene, which extracts columns of genes from supplementary tables. Genes are given as human symbols even where the study used another organism, and not in the table's order.

Column: 42003_2025_7488_MOESM3_ESM.xlsx-Figure_5-Fig_5b
Genes (14): CCND1, COL10A1, DLGAP5, DMP1, DSPP, FGF5, HMGCS1, ITGA2, LRP8, NUSAP1, PDE11A, RUNX2, SPRY2, TNC
